Paper: PMC4169566
Source: Rummagene, which extracts columns of genes from supplementary tables. Genes are given as human symbols even where the study used another organism, and not in the table's order.

Column: pone.0107661.pdf-0-Gene
Genes (5): CDH5 LAMC2 MMP14 MMP2 MMP9
